Paper: PMC7511861
Source: Rummagene, which extracts columns of genes from supplementary tables. Genes are given as human symbols even where the study used another organism, and not in the table's order.

Column: ACEL-19-e13207-s003.xlsx-TableS6-Unnamed_27
Caption: One male case; see Table **S1**  Tables S1‐S11  Click here for additional data file
Genes (10): ADCY7, AKAP13, ARSB, FTO, GCLC, HMGA2, MAPK13, NTRK2, PMFBP1, RAI1
